Gene lists read by software from the paper's tables and supplementary files (Rummagene). Names were converted to human gene symbols, whatever the organism studied; row order is not kept.

Genes (6): AR EP300 FOXA1 GATA3 POLR2A TP53
Column: fgene-14-1234515.nxml--TFs
Caption: (AR, EP300, FOXA1, GATA3, POLR2A, TP53) and 3 HMs (H3K4me1, H3K4me3, H3K27ac) were included (**Table 1**)  The results of IV analysis for 10 EpiTFs-HMs pairsAREP300FOXA1GATA3POLR2ATP53

Paper: PMC10591108
